Paper: PMC5622158
Source: Rummagene, which extracts columns of genes from supplementary tables. Genes are given as human symbols even where the study used another organism, and not in the table's order.

Column: fvets-04-00156.nxml--Gene_symbol
Caption: 2/day 0. Eighteen genes were differentially expressed at 2 dpi compared to pre-inoculation (Table **1**)  Differentially expressed turkey genes in response to multidrug-resistant Salmonella enterica serovar Heidelberg (2 dpi/0 dpi)RUFY3LOC104911311SERPINB1CETN3LOC100545668UROSTTC19ABCB10GSTA3LOC100547913CMBLFAM207AURODODC1DYX1C1SCG3KCNAB1DAAM2
Genes (15): ABCB10, CETN3, CMBL, DAAM2, DNAAF4, GSTA3, KCNAB1, ODC1, RUFY3, SCG3, SERPINB1, SLX9, TTC19, UROD, UROS
